Source: Rummagene, which extracts columns of genes from supplementary tables. Genes are given as human symbols even where the study used another organism, and not in the table's order.

Genes (6): CCN2, TGFB3, ACTB, TGFB1, CTNNB1, VEGFA
Column: skae021.nxml-Table_1-Gene

Paper: PMC10889726
